Paper: PMC4780037
Source: Rummagene, which extracts columns of genes from supplementary tables. Genes are given as human symbols even where the study used another organism, and not in the table's order.

Column: Table_1.DOCX-0-Protein
Caption: Click here for additional data file
Genes (5): CD34 EDA HIF1A SPN VEGFA
